Paper: PMC7336275
Gene lists read by software from the paper's tables and supplementary files (Rummagene). Names were converted to human gene symbols, whatever the organism studied; row order is not kept.

Column: NIHMS1572081-supplement-1572081_Source_Data_3.xlsx-3d-Figure_3d
Caption: correlated with LSD1 ChIP-seq26 to identify LSD1 targets (1567 genes) in MCC cell lines (**Source Data 3**)
Genes (8): CALB2 BRINP2 GFI1 SMAD9 PROM1 ID1 CDH11 SMARCA1

Column: NIHMS1572081-supplement-1572081_Source_Data_Ext_Data_Fig_1.xlsx-ED1b-Extended_Data_Figure_1b
Genes (9): INSM1 HMG20B SUMO2 HMG20A EP400 HDAC2 RCOR2 HDAC1 KDM1A

Column: NIHMS1572081-supplement-1572081_Source_Data_Ext_Data_Fig_1.xlsx-ED1c-Extended_Data_Figure_1c
Genes (8): LGR6 DLL1 HES1 EP400 KRT9 CDH1 RCOR2 KRT17

Column: NIHMS1572081-supplement-1572081_Source_Data_1.xlsx-1f-Unnamed_18
Caption: increased levels of genes in differentiation and cancer pathways (Extended Data Fig. 1d and **Source Data 1**)
Genes (970): S100A8 HSP90AA1 SPTAN1 SNRPA H2AX ZNF217 ACTN1 HNRNPK GDI1 GAA HSD17B8 DOK7 HBB PSMD2 ABHD12 HSPA4 THRAP3 GDI2 ATP6V1B2 ACOX1 OAS3 ARPC2 H2AZ1 EFTUD2 ASNS SF3B5 CDC5L SMARCC2 DSP SBSN IMPDH2 MYT1 HIBADH KRT79 FLOT1 FN1 RPS5 HMG20A PCBD1 PRDX4 RPS2 PHGDH TUBB VPS29 CSTF3 TPI1 TRIM28 PBDC1 RNMT MAPRE1 PABPC3 SNRPB MYO1C PSMC6 NUDT16L1 PKP2 C5 ELOB GTF2I GID8 RPL3 TPM1 ILF3 TCP1 POLDIP3 EIF3F CAND1 AKR7A2 NDUFS1 ATXN2L VAT1 MTPN PCMT1 TIA1 GNAI2 HSPA1L SPTBN1 SYNCRIP FXR1 DOCK7 PPP1CA NDUFB4 PRDX3 ACAA2 DHX15 SEC61A2 HGS NDUFS3 FLNB H3C14 MEST ACTR1A CALML5 RPL29 TOLLIP OLA1 RPL24 SFPQ DDX3X CBR1 ATP5F1C PADI2 TRIM25 DYNLL2 DDB1 DYNC1LI2 RPS10 PDHX HDAC2 HSPE1 FAU SERPINB3 GLO1 PTGR1 RPL18A RPL12 CAT FBXO21 FARSA ECHDC1 HSPA1B FARSB LZTS2 FSD1 HSPA8 RAB14 RPL26 CTH BLVRA NT5C2 ACAT1 CTSD SPRR2E RNF7 HIGD1A MYL12A HMG20B HSPD1 RPL35 HMGB1 CPNE1 ACOT13 PRKDC EWSR1 ACTR3 CFL1 MTHFD1 UQCC1 BCKDK PGM1 ERI3 GLRX5 EIF4A1 HBA1 RPS16 LPL VDAC2 HSPA9 PRRC1 HADH CDC37 PEBP1 EEF1D SHMT2 LRRC59 CD59 CORO7-PAM16 COPB1 PPIB CCT2 OXCT1 F5 ACO2 ST13 EYA4 PSMC2 MCM4 IGF2BP3 ILF2 H1-5 ATP5MF PPA2 PDIA3 HSBP1 KLHDC10 SSR1 SET ATAD3A SIPA1L1 IQGAP1 DNAJA2 CRK P4HB EXOSC4 RBM39 HSD17B12 NADSYN1 SRSF3 TECR ATP5MG PTBP1 NOP56 GGH WTAP PSMA1 GANAB HNRNPH1 RPS13 A2ML1 RPL37A GTF2H4 SUB1 MCM6 EFR3B SLC25A6 DNAJB6 B3GAT3 PPT1 COX4I1 TGM3 NUCLEOLIN TUBA1A LDHA YWHAG SMARCC1 CCDC51 DCTN2 PGD NCCRP1 DNAJC19 EEF1B2 GNAQ FH WARS1 PSMD5 GCN1 LSAMP RAB7A DDX1 PYCR1 SOD1 TFG CCT6A CCT3 EIF4A3 WDR7 HNRNPA3 SRRM1 MYL9 DNAJC10 EIF2S3 TUBA4A HDHD5 PPP1R7 RHOA SLC3A2 MYL6 DLST ATP5PB CDH2 PGAM5 CARS1 BAX RAP1B S100A7 AGK NT5DC3 GNPDA2 CUX1 PSMB7 RACK1 GFPT1 HNRNPF SF3A1 CSTA NAV3 BCKDHA RFC2 PPP6C PHB2 NNT EIF3K GNG8 KPRP CSE1L SDHA HNRNPA2B1 DNAJC13 DBT EEF2 STX1A TSLIG3B SUCLG1 MYEF2 YWHAQ TRAPPC2 NEFL AP2A1 OSBPL8 AHSA1 SPRR1A CCAR2 PPP2R1A ACTL6A PSMB4 KCTD6 NIF3L1 ECH1 DDX21 CAPZB ALDH2 ATP1B1 CLIC1 ECI1 RPA2 GNAO1 HNRNPU KRT12 PSMD1 LGALS7 RAB1B COX5A TAGLN2 TUBB2B EIF3A SF3B3 FAM120A ATP5PO STIP1 CCT7 DARS1 NDUFAB1 XPNPEP3 PFDN5 HNRNPA1 TALDO1 H2AC11 FSCN1 NANS MAP1B CALR RPS17 EZR ESYT1 RPS19 PPP1R12A HMGCL EEF1G TMA7 RALA SDHB HSP90B1 DYNC1H1 YWHAE DDOST ALYREF ZMYM3 CDKN1B PCMTD1 LRBA SYTL4 CHLSN VPS50 OGDH AHCY DYNLT1 GOT1 SERBP1 SPECC1L TXNRD1 RPLP2 RPS3 MTHFD2 VARS1 PXN SEC22B PSMD3 ARHGAP1 SNRPD2 NPM1 YWHAZ LDHB PSMA5 RREB1 FASN LAMP1 TWF2 STX12 SLC25A3 RPL13 PSMA4 SNRNP200 RPS6 POLR2E PSMD7 CHTOP PSMA7 AARS1 UGP2 AP2A2 LAMTOR2 CTSC RCOR3 NDUFS6 ECM1 PDK3 VCP SLC25A5 EXOSC2 IDH3B NAT10 HAGH NAMPT PABPC4 CANX TXN H2AC18 PIN1 HACL2 BCLAF1 H2BC18 SH3GL1 PGAM1 DDR1 DHCR24 CNTN2 RPL9 RPS7 APPL1 VDAC1 ARHGEF10L COX7A2 MYH14 ENO1 DDX39A GPI NDUFA9 ALDH6A1 KPLCE RPSA XPO1 NARS1 NUDT5 DSC1 WDR18 DRG1 ATP5F1B LGALS3BP ANXA5 ZCCHC8 MRPL12 CKB ACADVL ALDH7A1 NUDC MRPL11 PPIF SPR DSG1 PCNA FUS RAB3B RPL13A DYNLRB1 NEGR1 NDUFV2 PFDN2 CS AP3M1 NHP2 RPL8 HYOU1 ATP5PD HNRNPC RAD23B MYH10 CA9 MAP1S PDXK FN3KRP C12orf57 PYCR2 ATP6V0D1 RPA1 NME1-NME2 FDPS LMNB1 SLTM SLC25A13 HNRNPH2 DPY30 NME4 TMEM11 LBR ALDOA CPSF6 RPL27 YARS1 COQ8A RTRAF ARG1 PSMC4 RPL23 CAPRIN1 PCMTD2 MYO1D MT-CO2 DLAT CLTC TCP11L2 C1QBP OCIAD1 H1-3 BANF1 TGM1 MCM5 H1-0 PTPRG KIF2A HNRNPLL TSC22D4 CSNK2A3 TUBG1 PRPSAP2 PPAT PRPSAP1 AMZ2 KARS1 MAT2A GNB2 RPL6 ACTB GLB1L2 MDH1 CORO2A RUVBL1 CTBP1 ALDH1B1 ATP1A1 NCKAP1 FLG2 CNOT2 PRPS1 PCBP2 GSDMA TFRC PDHA1 SNRPD1 ME2 RPL4 CAPZA1 CAP1 LCN2 GALK1 TMPO CTPS1 MYO1B RAPSN RPL10A RPS25 RPL27A CPD TMOD2 PGK1 TOM1L2 RPIA SPRR1B PAICS MCM7 EIF3I INPPL1 CACNA2D2 TUBB8 OCIAD2 EPRS1 DPYSL2 NPEPPS RPL31 SNRPF CUL2 SEC24C PRPF40A SNAP25 TUBB4B SLIRP HSP90AB1 XPO5 SERPINB12 TUBB3 GATD3 PRDX1 RPL21 MCTS1 KRT77 MYCBP2 DSC3 SIPA1L2 ENO2 TKT SKP1 DPYSL5 EMD NCBP1 ATP6V0A1 RPS26 CTNNB1 DDX17 RPL18 PFKL ETFA ACTA1 RPLP1 HSPA2 ARPC3 SF3A3 ACLY ELOC DCTN1 RPA3 SLC25A4 GNA11 GSE1 SLC25A10 NACA RARS1 DCD FAHD1 PUF60 CCT5 CALM2 RDX DPYSL3 PSTPIP2 TUBA1B NIPSNAP3A WDHD1 RBM14 PDE12 ARPC5 HNRNPD TUBA1C SRP14 DYNC1LI1 NFIB HDHD2 ECHS1 TXNDC12 PSMA6 DNM1L RPL17 KDM1A RPS29 AP2B1 MYL6B ZMYM4 DLD SAP18 NEFH STOML2 PCF11 CCT4 DYNLL1 PARP1 MRPS9 RPL7 RPS27 HPRT1 GSTZ1 RTCB MCM3 CACYBP VPS53 ESD RPS15 CYRIB APEX1 ALDH3A2 SF3B4 PSMC5 ERH TMOD3 AIMP1 RAB18 SLC25A1 YWHAB TMEM33 UQCRC2 FHL2 PRKAR2A NDUFS2 GPD2 BLMH ELAVL2 CYC1 PAXBP1 LSM2 RAN YBX1 NAP1L1 MRPS35 SUN2 FHL3 MSH2 RRM1 H3C7 PPP2CB CRBN RNF130 PHB1 PPIL1 MIF SLC25A11 ACTN4 ZYX WASF2 MRPS26 ZBTB7B RANBP1 AZGP1 GRN SF3A2 PON1 MYH11 ARPC4 PFN1 TMED10 ZMYM2 CUL5 TK1 NIPSNAP1 S100A9 CAPZA2 NDUFV1 RPS24 RPS23 ELAVL1 IPO5 MRPS27 RCC2 CYB5R3 EBNA1BP2 IDH1 GGCT HAX1 RPL5 SAMM50 PHF21A MED6 GAPDH RCOR1 TUFM EIF3E CDKN2C PSMB2 DNAJA3 RPL14 GM2A PNP FAM3C HSPH1 PSMC1 TSN HADHA DPM1 H1-10 SPTBN2 EIF3M ADD1 HP1BP3 TAF10 HSPA6 CDSN XRCC5 PNPT1 CTSB MLLT11 TARDBP SLC2A1 CHMP5 RPL30 TAF8 PRDX5 UQCRH CACNA2D1 MYO5A CIRBP TSNAX EEF1A1 IARS1 RPS21 RPL28 RPL32 COL8A1 FLG ADNP RAC1 G3BP1 ERP29 RPS3A MED24 TRMT112 MYO6 PSMD11 MAP4 TUBA8 FLNA C11orf98 MATR3 ESRRA SNRPE PDIA6 MAT2B NT5DC2 RPS9 GMPS ATP2A2 EEF1A2 GMPPB SLC25A22 RPS18 MARK1 EDC4 TPM3 ACAT2 U2AF2 ARF1 SF3B1 SHMT1 PCBP1 PARK7 RPS8 TRIM59 PSMB5 GOT2 PDK1 ATP5F1A RPS20 ACTR2 SNRPG PABPC1 ALDH18A1 LMNA ZNF516 CDC73 POTEE SEC23A PELP1 KRT78 RPL19 TPM4 DCXR NDUFA12 CSNK2B MCCC2 CASP14 UGGT1 RPN2 HSD17B10 PRKRA SERPINB4 DDX5 FLOT2 HDAC1 HSPB1 IMMT HRNR PSMB3 PDHB TIMM13 YWHAH NUDT21 RFC5 HINT1 RPS11 PRDX2 NAA50 PCK2 COMT MRPS11 MED30 CPOX RPS12 RPS4X PSMC3 PPIA EIF5A RCOR2 LRPPRC ACADM HNRNPH3 GSTP1 CUL3 UQCRQ DDX6 GSN HSD17B4 RUVBL2 TIMM23 ATP6V1E1 PSMB1 TEX10 GNB1 CRMP1 PIP OTUB1 HADHB DAP3 HUWE1 CISD1 SIRT2 ATP6AP2 ATP6V0C IDH2 RPL23A RBFA RPS14 CKMT1A SRRM2 PSMA2 H4C16 LDB3 RPL22 RPN1 TRAP1 TOM1 MYH9 EIF3L SRPRB RPL36 RRM2 SRSF10 HACD3 INA NONO MCRIP1 HMGB2 COPE SORD ALS2 KPNB1 VPS35 DNAJA1 PSMD14 MID1IP1 RPLP0 INSM1 ABHD10 GLUD1 JUP ARHGDIA MDH2 SEC23B PI4KA TIMM50 NEFM XRCC6 RPL7A KRT6C KRT80 HNRNPM CCT8 GRHPR SAE1 RPL11 PHF21B LIPA VPS28 SFXN1 KGD4 PKM

Column: NIHMS1572081-supplement-1572081_Source_Data_6.xlsx-6g-Unnamed_51
Caption: to those from day 0 sample to identify differentially selected genes (Fig. 6c-e and **Source Data 6**)
Genes (1386): XPNPEP3 ESD NUBP2 HMGB1 TGM3 CORO7-PAM16 EFTUD2 RPL34 SPRR2G THRAP3 SAR1A PSMC4 FSD1 PGD CLPX TUBB6 PPA2 HINT2 HMG20B RAB3B NUP93 RAB10 FBXO31 VAT1 SDF2L1 MTPN CDK1 PRPSAP2 DDX17 CLIC1 CANX SOD1 AGO3 DDX6 GLB1L2 TOMM40 INSM1 CSTF2 CDC5L TPM4 EYA4 TIMM44 MED30 TAF8 RPS5 RPL23A ARF4 CRK CACNA2D2 OLA1 TFG EIF3M HNRNPF API5 LONP2 RBBP4 OXCT1 SNRNP200 TSLIG3B SS18 RCOR2 ID1 IDH3B YWHAG S100A8 DHTKD1 OGDH MYH11 COQ8A HMG20A ACTR3 POLD2 PSMD1 TEX10 YBX1 RAN PRDX2 TRIM59 COL3A1 SERPINB12 QPCTL HSD17B4 CAPZB LDB3 HSPH1 HRH2 FARSA RPL6 NUDT5 HSP90AA1 HNRNPA3 XPO1 TERF2IP ACOX1 PGK1 TSLIG2 ERI3 TMA7 RARS1 RPSA CKAP4 MACROH2A1 ACOT13 PRKRA NPM1 SNRPB ECSIT TUBA4A KCTD2 KLC1 MRPS31 FARSB KRT80 FLNB S100A14 EMC2 SF3A2 GTF2I PSMD13 MRPL11 NIPSNAP1 RPS20 LYPLA1 JUP HNRNPL QNG1 ATP5F1A SEMG1 TMEM33 HYOU1 COPB1 CDH2 ACTL6A VASP MRPS7 DCD EIF3I PAICS IDH3G ABCF1 SLC2A1 EIF2S2 FN1 PLA2G2A BSG KCTD17 PMPCB PPP1R7 CMBL KIF5B LANCL1 CYB5R3 HADHB ALYREF FSCN1 EPRS1 RPL10A DYNC1LI1 DOK7 COMT CHTOP PPP6R1 FXR1 SEMG2 NDUFAB1 ANKRD28 IMMT ATP5PD RPIA ARPC4 LDHA YWHAB RFC4 HNRNPK GNB2 USP14 UBE2N DNAJC10 ANXA5 RPA1 PRKCA MCM2 TSNAX PPAT ELAVL2 RPS3 BICRAL ALDH3A2 AGR2 SMARCD1 SCAMP3 PDXK HMGA1 SRP14 PTBP1 PYCR2 PI4KA TOM1 AZGP1 HSPA4 RAVER1 RPA2 RBM3 RTRAF HDAC6 RNF7 NAA50 WARS1 RPL18 DYNC1H1 RPL36 KLHDC10 TKT HADHA MRPS35 MTX2 SAMM50 KPLCE SPECC1L TUBA1C PABPC1 HMGB2 NAP1L1 BRD9 MSH2 EDC4 FBXO21 CCT7 ATP6V1B2 RHEB PGM1 CCER2 CCT3 ATP5F1B P4HB NDUFV1 ARL8A CYC1 PYCR1 CPOX ATP6V1E1 HAND2 NASP CSE1L SNRPA KRT75 TUBB4B SLC25A4 COX7A2 SSR1 PRPF19 ACSL1 ESRRA ACAT2 STAT3 LAMP1 GAPDH RPLP2 DYNLL1 SH3GL1 SLC25A1 PKP3 ANXA1 GGCT NPEPPS DOCK7 CAP1 GLO1 MRPS18C SF3B4 TUBB8 SRPRB ALDH4A1 OPRPN AFG3L2 EWSR1 EIF5A ATP5F1C PSMB2 COQ5 MAPRE1 TRMT112 COL8A1 CLTC NDUFV3 TRAP1 NAT10 MED24 PXMP4 SNW1 ECHDC1 AGK MYO1B DNAJB6 RALA LARS1 ALDH18A1 SLC25A5 AP3D1 IKBIP GSTP1 PPM1F RPS10 EZR PCBP2 HSPA6 PSMA7 RPS7 PPP4R3A APEX1 CST1 CAPZA1 FRG1 LONP1 RPL22L1 WDR18 SF3B3 CFAP20 DYNLT2B ALDH7A1 GANAB LBR DHX15 BAX LMNA PCNA RPL13A AHCY TALDO1 GAA CSTF3 CPE NDUFS3 TFIP11 SRRM1 PADI2 NUDT16L1 CKB CUL5 LRBA ATAD3A SLTM MCM3 GSE1 SDHA RPL23 RPL13 COX4I1 SNRPA1 DNAJC19 TRAPPC1 STRAP CEP170B H2BC17 RPS23 KRT6C HDAC2 EHD1 FLOT1 SLC25A22 GLRX5 DNAJB11 SSBP1 MRPL23 SPIN1 SSR3 AP1B1 HSPE1 ZNF385A S100A7 ATP6AP2 REL DSC1 PCP4 THG1L ESYT2 ECH1 HDHD5 NDUFV2 KPNB1 PPA1 LZTS2 FLG NAE1 RPL35A PSMC5 PSMC3 TIMM29 MT-CO2 H2AX FAM120A DYNC1LI2 MRPL10 FEN1 GNA11 QPCT CALM2 PSTPIP2 HGS HSD17B10 UQCRH FHL2 VPS29 ENO1 ATP5PB NEFL NOP58 EIF1AY B3GAT3 NOP56 SBDS IGF2BP3 CRMP1 NFKBIE MYCBP2 DCTN1 RPL24 SAE1 OCIAD1 RPS18 PNP ALB ELOB DLST RNMT PPP1CA SPRR1A CISD2 KARS1 NUDT21 MTRFR OAT DARS1 VTA1 PPP1CB CYP1A2 TMEM126A SYTL4 ADI1 CHMP5 CCT4 GNB1 CSNK2B PDK1 FLNA DNAJA1 TARDBP NDUFA10 SUCLG1 MAP1B GMPS SNRNP40 DNAJC13 ADD1 RPL5 GNAS UGGT1 MCRIP1 SLC25A13 SCP2 HSP90B1 VPS50 NME1 CD59 MYH14 HNRNPH3 RPS9 SPIN3 RANBP6 PSMD3 TRAPPC2 TPI1 CARS1 TRAPPC4 XPO5 RPS19 SBSN PSMC1 MTCH1 GNAO1 FASN NEFM HCFC1 HBA1 MYO1C ATP5IF1 RSU1 AK2 CTNNB1 MTHFD1 TXNDC12 DCXR C1QBP RPL14 ATOH1 TUBA8 SLC1A4 SNRPE CCT8 KRT77 PIN1 DNAJC9 HAGH OSBPL8 YWHAQ CPED1 FBXO3 HSPA2 PGAM1 SFXN1 DPYSL3 PSMD4 EIF4A2 TAGLN2 NUDC MRPS26 RTN3 TOR1AIP1 DPYSL2 MUC5AC SRRM2 RPL22 WDR7 CAT HDHD2 SRSF11 WTAP RFC5 TOLLIP CLCN7 NDUFA13 RPL30 MYEF2 RPL17 GGH XRCC6 HSDL2 BCKDK PRDX6 ILF2 TMED4 RAB2B VCP TUBG1 TPM3 DDX5 PSMC6 BCCIP PSMB7 GTF2H4 STIP1 PRDX5 ERH HSBP1 RIF1 PSMB4 RPL35 CORO2A GRN ATP6V0A1 COPA ECI1 SEPHS1 STX12 PGRMC2 RPS2 WDHD1 CHLSN LPCAT1 IARS1 EIF3K ZCCHC8 EIF3F TCF12 PRKAR2A SUB1 MAZ MRPS18B C12orf57 ETFA MDH1 TUBB2B PRPF31 PSMD11 ALDH6A1 HPRT1 MAT2B NUP88 PDHX AP2A2 MLF2 U2AF2 CAPZA2 PSMD14 PRDX3 RTCB NCBP1 GCN1 NEGR1 HIGD1A ACTA1 ST13 RPS12 PGRMC1 PRDX4 RAP1B CUX1 ATP2A2 SF3B5 SFPQ RAB24 RPL3 SEC23A RUVBL2 MRPL14 KIF11 DPM1 CISD1 GSTA4 NT5C2 KHDRBS1 RRM1 MAT2A DDB1 ELAVL1 IQGAP1 RAB14 PSMA4 TIA1 YWHAZ CDKN2C PKP2 DHRS7B U2SURP MID1IP1 SPR RPS4X TPP1 CDC73 TRIM25 DNM3 MRPS23 TK1 VDAC1 ASNS TMCO1 PSMB1 ZMYM3 ALDH2 RAB3IP NT5DC2 CCT5 CTSF COX5A TRIM21 CIRBP PSMA3 PRRC1 ZYX FLAD1 H1-4 KPNA1 FECH PSMA2 CTPS2 SF3B1 DUT SLC25A6 ATP5ME NACA PARK7 ME2 RPS8 PABPC4 PREP PCF11 NDUFS8 PPIA SRP54 LAGE3 RFC2 SLC25A25 SDHB NFKBIA FH NME4 FUS VAPA HSD17B8 PCBP1 BLVRA SNAP25 NDUFA7 CDKN1B MYT1 RPL15 AP2A1 PDE12 AIMP1 MRPS22 PRMT5 ECHS1 RPL7A WASF2 MTHFD2 STX17 FAM3C CTPS1 KEAP1 F5 WDR47 FLOT2 AARS1 RPL31 CTH CAPRIN1 NTPCR ABCE1 MRPS11 ATXN2L CFL1 PBDC1 SYN2 LPL SET HSPD1 NUCLEOLIN UMPS H2AC11 RAPSN HNRNPUL1 STK38 SERBP1 SF3A1 KCTD5 MCM6 ILF3 DIAPH1 RBM14 CYRIB PHF21A INPPL1 MIF APPL1 TMA16 H3C7 HSPA1L MYO5A SF1 MLLT11 PPP2CB AP3M1 TAF9 KRT78 NDUFS6 TMOD2 SUN2 NDUFB4 BCL7A DCTN2 HP1BP3 RPLP0 ELOC PHF21B CDSN EEF2 TPM1 CSNK2A3 TUBA1B NIF3L1 RACK1 RAD23B PSMD5 ABHD14B ALDOA KIFAP3 TMED2 ALDH1B1 RPL26 NDUFA5 EIF6 MRPL33 GNAQ ATP5MF DDX39A SRM GNPDA2 DHPS SEC61A1 HNRNPC CCAR2 IPO5 CALML5 CS FAHD1 POLD3 VPS35 LACRT PPM1G ACTR1A GLYR1 TNRC6B PHGDH GID8 IDH3A ACO2 SLC25A11 RPS27A HUWE1 TAF10 CSTB CYCS SRSF7 HDX GDI1 SPTBN1 DSG1 MYH9 DSP NHP2 ATP5MG RHOA PPP2R1A ARPC5L KCTD6 SLC25A3 DLD AHSG GRHPR RCOR1 SKP1 LSAMP PXN CDK4 TRAF7 DNAJA3 RPS14 AP2B1 TIMM50 ALDH9A1 DNPEP NAP1L4 RPL9 TUFM POLDIP3 RAB2A CPD GALK1 G3BP1 ACAP2 DYNLRB1 EBNA1BP2 LETMD1 DDX3X NAMPT H3C14 HMGCL PSMB3 NONO PDIA3 NDUFS1 EIF4A1 PRPSAP1 RPS26 CYFIP2 ABHD10 COL1A1 MCM5 NME1-NME2 MAP1S CLNS1A SFXN2 SIRT2 RPS11 ACADM ALDOC JAK1 FMC1-LUC7L2 ACTB PFN1 SEC22B MAP4 RPL8 SHPK SURF4 SMARCA4 FDPS PRUNE2 AMZ2 NCKAP1 ARPC3 MAP3K7 SS18L1 EXOSC2 PNPT1 CHCHD3 PDHA1 DNM1L GLUD1 ERP44 BOLA2B CDC42 EEF1B2 IPO9 PCMTD1 ZMYM2 MRPL12 EIF4A3 SHMT1 GNG8 LGALS7 EEF1A2 CDIPT HBB TMED10 MYL6B ABCF2 RPL4 STX1A NARS1 SERPINB3 TTC39A RPN2 SERPINH1 HNRNPH2 ZMYM4 RPS13 FAM32A PDIA6 OPA1 PPP1R12A PSMD7 TMEM11 FLG2 ATP1A1 NNT PPM1B H2AC18 PGAM5 NBPF10 SNRPF YWHAH MDH2 RAB18 NANS SF3A3 MAP2K2 DDOST NEFH RPL38 AP3B2 HMGN2 SUCLA2 UQCRC1 HADH MYH10 SNRPD1 RNF130 MRPS9 RPL19 GFPT1 NIPSNAP3A SORD HNRNPA2B1 HSP90AB1 LRPPRC TRIM28 PTS HRNR B2M COPG2 RCN1 SPG7 CPNE1 PSMC2 CEP43 TMPO RPS17 PCBD1 UBE2O KRT79 TAF6 KRT12 GATB GMPPB RPLP1 ACAD9 PLD3 SV2A SCYL2 RPS6 PPP4R2 ENO2 GNAI2 MED6 DEFA1B NADSYN1 QPRT NDUFA9 VDAC2 PDHB BANF1 HNRNPH1 DNAJA2 GPI UBTF C19orf53 TMOD3 MATR3 DPYSL5 DYNLT1 PIP POTEE PRPF8 PDCD10 NT5DC3 KPRP H1-10 PSMB5 MTA2 LGALS3BP TCF4 HAX1 NDUFB10 RAPGEF1 HSPB1 SPRR2E NDUFS2 HACD3 C11orf98 INA PHB1 CCDC51 LIPA PTPMT1 UFL1 RCC2 FTH1 PTGR1 MYL9 RPL18A TRMT10C FN3KRP SPTAN1 NCCRP1 CCT2 EIF2S3 CSTA YWHAE EXOSC4 ZNF706 NDUFA2 PSMA1 COPE RPL12 DDR1 PARP1 IDH2 BDH1 PRXL2A DLAT SNU13 DAP3 SLC25A24 CUL3 SRSF10 RPS15A SMCHD1 AKR7A2 RRM2 SEC23B VPS53 LDHB EEF1G DRG1 CBX1 TXN PRPS1 PKM GDI2 IVNS1ABP MYO1D TUBAL3 ACP1 PUM1 SGPL1 BLMH ZNF516 RAB7A H1-2 COPS3 KDM1A RNH1 MCM7 TXNRD1 NSUN2 VIM NDUFA6 TOM1L2 CACNA2D1 PPP6R2 HIGD2A SNRPD2 LAP3 GNS RPS21 LYZ TIMM13 RPL27 RREB1 DPY30 METTL15 OAS3 HACL2 HINT1 LMNB2 SNRPD3 MCM4 CDC37 CA9 ADSL RPS29 ACAT1 ERP29 AIFM1 MEST ARHGDIA ACTN1 KIF3B PCMTD2 AJM1 SMARCC2 MCCC2 CLPTM1L DBT RCN2 EFR3B PFN2 CTNNA1 SURF1 TUBB CTBP1 NME3 SHMT2 GOT1 MRPS27 KHSRP TBL1XR1 PPIL1 TIMM23 PIN4 GSN H2BC18 IDI1 GMPPA SEC24C CAND1 MMS19 H4C16 ACTR2 KRT74 TPD52 PDK3 ARPC5 COX6C RCOR3 DDX41 ATP1B1 TUBB1 SV2B NDUFA12 RDX WDR82 IDH1 EXOSC6 PSMA5 WDR77 DNM2 TCP1 HSD17B12 SIPA1L2 RBM39 SLC3A2 ANXA2 OTUB1 ACLY RBM10 CEP250 USP15 TAF4 ACAA2 CNBP PPP6C LTF TUBA1A HNRNPM ACTN4 SNRPG BCKDHA PCK2 RPS25 GNG4 HSPA1B UGP2 TECR HDAC1 MCTS1 MYL12A XRCC5 VPS37B TENM3 HNRNPU H1-0 ATP6V0D1 LMNB1 PAXBP1 POLR2E EDF1 DYNLL2 PUF60 SPTBN2 CACYBP CKMT1A PSME3 CNNM3 ATP5PO SLC25A10 SFXN4 RPS15 HNRNPA1 HSPA8 LEMD2 MYO6 PFKP CALR ARF1 PCGF6 GSTZ1 RPL21 PELP1 MAP2K7 ARG1 MGP KGD4 HIBADH LRRC59 GM2A AHSA1 KIF2A ZCCHC3 LSM2 AGO2 SRSF4 MORF4L2 ARPC2 PHB2 UQCRQ PRPF40A ATP6V0C CNOT10 CHGA RPL28 TFRC CTSD CUL2 SYNCRIP ATP5F1D PFDN2 GCDH ENY2 ACADSB CCT6A BCKDHB PFKL COG5 PPIB UQCRC2 RPL32 RPL37A ADNP RPN1 PPT1 UQCC1 S100A9 MYCBP GPD2 RPS3A GCAT EIF1 VARS1 EIF3E EIF3A PPIF PCMT1 RPL7 THNSL1 AP1G1 CNOT2 HSPA9 EEF1A1 RPS24 CBR1 TSN AGL EEF1D EMD STK3 RPS27 CASP14 TWF2 H2AZ1 SRSF1 POF1B CBS CAMK4 PGK2 PPM1A VPS28 PRDX1 CRBN NUTF2 AIMP2 SCGB2A1 CRABP1 BCLAF1 SMARCA2 MARK1 SLIRP TUBB3 NAV3 EIF3L RPL27A DDX1 RUVBL1 PEBP1 IMPDH2 TSC22D4 PSIP1 C1QL1 PTCD3 AQR BICRA PTPRG ACADVL FHL3 PFDN5 RPA3 MIMS1 HNRNPD SRSF3 UBXN1 FAU STOML2 GOT2 PSMA6 PPP6R3 MECR RPE ARHGAP1 MYL6 PSMD2 STMN1 TGM1 SPINDOC RAC1 ZBTB7B ALS2 RANBP1 LCN1 ACTL6B H1-5 LAMTOR2 SMARCC1 ESYT1 DDX21 CNTN2 RPL11 RPS16 GATD3 YARS1 RNASEH2A RPL29 PRKDC SNRPB2 COPB2 RAB1B

Column: NIHMS1572081-supplement-1572081_Source_Data_4.xlsx-4g-Figure_4g
Caption: pathways as those genes upregulated by EP400 depletion (Extended Data Fig. 1d, 3e-f, and **Source Data 4**)
Genes (5): ID1 HES1 SMAD9 ID2 DLL1

Column: NIHMS1572081-supplement-1572081_Source_Data_7.xlsx-7d-Figure_7d
Caption: genes (Cluster 1: 622/1111 genes) (Fig. 7c, d, and Extended Data Fig. 8 and **Source Data 7**)
Genes (10): SEMA3C BRINP2 LSAMP TIMP3 GFI1 SMAD9 SMARCA1 TNC MGP CALB2
